Paper: PMC8353244
Gene lists read by software from the paper's tables and supplementary files (Rummagene). Names were converted to human gene symbols, whatever the organism studied; row order is not kept.

Column: fonc-11-669655.nxml--Gene_name
Caption: mining gene-gene interaction to exhibit co-expressed genes, we found the co-expression genes of NUP37 (**Table 3**)  Co-expression genes of NUP37(Top 10)WDR61SSBP1ATP5F1PSMG1MRPS23ADSLCCT4MRPL13CSE1LMETTL5
Genes (10): ADSL, ATP5PB, CCT4, CSE1L, METTL5, MRPL13, MRPS23, PSMG1, SKIC8, SSBP1
